Gene lists read by software from the paper's tables and supplementary files (Rummagene). Names were converted to human gene symbols, whatever the organism studied; row order is not kept.

Genes (12): ARSB, ARSK, GALNS, GLB1, GNS, GUSB, HGSNAT, HYAL1, IDS, IDUA, NAGLU, SGSH
Column: v1.xml-Table_1-Gene

Paper: PMC12516791
